Paper: PMC9307320 (part 14 of 25)
Source: Rummagene, which extracts columns of genes from supplementary tables. Genes are given as human symbols even where the study used another organism, and not in the table's order.

Column: si_table_5_ddac043.xlsx-artery-ensembl_id
Caption: AMD (n = 9) and control (n = 10) donors across each cell population (**Supplementary Material, Table S5**)  Click here for additional data file
Genes (1647): A2M, AAK1, ABCB1, ABCG2, ABHD17A, ABL2, ACAP2, ACKR3, ACTB, ACTG1, ACTN4, ACTR2, ACTR3, ACVRL1, ADAM10, ADAM15, ADAMTS1, ADAMTS4, ADAMTS9, ADAR, ADCY4, ADD1, ADGRF5, ADGRG1, ADGRL4, ADIPOR2, ADIRF, ADM, AFDN, AFF1, AFF4, AHCYL1, AHNAK, AIF1L, AKAP12, AKAP13, AKAP9, AKR1C3, AKT3, ALCAM, ALDH2, ALPL, AMD1, ANAPC16, ANKRD11, ANKRD12, ANKRD17, ANP32B, ANP32E, ANXA1, ANXA2, ANXA3, ANXA5, ANXA7, AP2B1, AP2M1, APBB2, APLP2, APOL3, APOLD1, APP, APPL1, AQP1, ARF1, ARF4, ARF6, ARFGAP3, ARGLU1, ARHGAP26, ARHGAP29, ARHGAP4, ARHGAP5, ARHGDIA, ARHGDIB, ARHGEF12, ARID1B, ARID4B, ARID5A, ARID5B, ARIH1, ARL15, ARL2, ARL4A, ARL5B, ARL6IP1, ARL6IP5, ARLN, ARMCX3, ARPC1B, ARPC2, ARPC3, ARPC5, ARPP19, ARRDC3, ASAP1, ASH1L, ASXL1, ATF3, ATF4, ATL3, ATN1, ATOX1, ATP13A3, ATP1A1, ATP1B3, ATP2A2, ATP5F1A, ATP5F1B, ATP5F1C, ATP5F1D, ATP5F1E, ATP5IF1, ATP5MC2, ATP5MC3, ATP5ME, ATP5MG, ATP5MJ, ATP5MK, ATP5PD, ATP5PF, ATP5PO, ATP6AP2, ATP6V0E1, ATP6V1G1, ATRAID, ATRX, AUTS2, AZIN1, B2M, B4GALT1, BAG1, BAG3, BANF1, BAZ2B, BBLN, BBX, BCAM, BCAP29, BCAP31, BCL3, BCLAF1, BDP1, BEX3, BEX5, BGN, BHLHE40, BIRC3, BLTP1, BMPR2, BMX, BNIP2, BNIP3L, BOD1L1, BPTF, BRAF, BRD2, BRD4, BRI3, BRK1, BSG, BST2, BTF3, BTG1, BTG2, BTNL9, BZW1, C11orf58, C11orf96, C12orf57, C19orf53, C1R, C2CD4B, C5orf24, C6orf62, CALCOCO2, CALCRL, CALD1, CALM1, CALM2, CALR, CALU, CAMLG, CAMSAP2, CAMTA1, CANX, CAP1, CAPNS1, CAPZA2, CAPZB, CARD16, CARD8, CASKIN2, CASP4, CAST, CAV1, CAV2, CAVIN1, CAVIN2, CBX3, CCAR1, CCDC3, CCDC47, CCDC50, CCDC68, CCDC71L, CCDC85B, CCDC88A, CCL2, CCN1, CCN2, CCNI, CCNL1, CCNY, CCSER2, CCT6A, CD151, CD2AP, CD34, CD46, CD55, CD59, CD63, CD74, CD81, CD9, CD93, CD99, CDA, CDC37, CDC42, CDC42BPA, CDC42EP3, CDC50A, CDH5, CDK17, CDKN1A, CDKN1B, CDKN1C, CDV3, CEBPB, CEBPD, CEBPZ, CEP350, CERT1, CFAP36, CFAP97, CFDP1, CFH, CFL1, CFLAR, CGGBP1, CHCHD2, CHD1, CHD2, CHD4, CHD9, CHMP2A, CHMP3, CHMP5, CHSY1, CHURC1, CIRBP, CLDN5, CLEC14A, CLEC2B, CLEC3B, CLIC1, CLIC4, CLK1, CLTA, CLTC, CLU, CMIP, CMPK1, CMTM6, CMTM8, CNBP, CNDP2, CNN3, CNOT2, CNOT6L, CNOT8, COBLL1, COL18A1, COL4A1, COL8A1, COMMD6, COMT, COPE, COPS9, COX17, COX4I1, COX5A, COX5B, COX6A1, COX6B1, COX6C, COX7A1, COX7A2, COX7A2L, COX7B, COX7C, COX8A, COXFA4, CP, CPD, CPEB4, CPNE3, CPNE8, CREBRF, CRIM1, CRIP2, CRK, CRYBG3, CSDE1, CSF3, CSNK1A1, CSRNP1, CSRP2, CST3, CSTB, CTNNA1, CTNNAL1, CTNNB1, CTNND1, CTSB, CTSC, CTSD, CTSL, CTSZ, CTTNBP2NL, CWF19L2, CX3CL1, CXCL1, CXCL12, CXCL2, CXCL3, CXCL8, CYB5A, CYB5R3, CYBA, CYCS, CYLD, CYP1B1, CYP26B1, CYSTM1, CYYR1, DAB2, DAD1, DAP, DAZAP2, DBI, DDAH2, DDIT3, DDIT4, DDX17, DDX18, DDX21, DDX24, DDX3X, DDX46, DDX5, DDX6, DEK, DEPP1, DHX36, DICER1, DKK2, DLC1, DLL4, DNAJA1, DNAJB1, DNAJB14, DNAJB4, DNAJB6, DNAJB9, DNAJC1, DNAJC15, DNAJC3, DNAJC8, DNASE1L3, DNTTIP2, DOCK9, DPYSL2, DRAP1, DST, DSTN, DUSP1, DUSP5, DUSP6, DUT, DYNC1H1, DYNC1I2, DYNC1LI2, DYNLL1, DYNLRB1, DYNLT3, ECE1, ECSCR, EDF1, EDN1, EDNRB, EEA1, EEF1A1, EEF1B2, EEF1D, EEF2, EFCAB14, EFEMP1, EFNA1, EFNB2, EGFL7, EGR1, EHD4, EID1, EIF1, EIF1AX, EIF1B, EIF2AK2, EIF2S2, EIF3A, EIF3D, EIF3E, EIF3F, EIF3G, EIF3H, EIF3I, EIF3J, EIF3K, EIF3L, EIF4A2, EIF4A3, EIF4B, EIF4G2, EIF4H, EIF5, EIF5A, EIF5B, ELF1, ELF2, ELK3, ELK4, ELN, ELOB, ELOC, ELOVL7, EMCN, EMP1, EMP2, EMP3, ENG, ENO1, ENSA, ENTPD1, ENY2, EPAS1, EPC1, EPHX1, ERBIN, ERF, ERG, ERH, ESAM, ETS1, ETS2, EVA1C, EWSR1, EXOC6, F8, FAM107A, FAM133B, FAM3C, FAU, FBLN2, FBLN5, FCGRT, FCHO2, FCN3, FDPS, FERMT2, FEZ2, FGF2, FGFR1OP2, FGL2, FILIP1, FILIP1L, FIS1, FKBP1A, FKBP2, FKBP5, FKBP9, FLNA, FLNB, FLOT1, FLT1, FMO2, FN1, FNBP4, FNDC3B, FNIP2, FOS, FOSB, FOSL2, FOXC1, FOXN3, FOXO1, FOXO3, FOXP1, FRMD4B, FRYL, FTH1, FTL, FURIN, FUS, FXR1, FXYD5, FYN, G3BP1, G3BP2, GABARAPL1, GABARAPL2, GADD45A, GADD45B, GADD45GIP1, GALNT15, GAPDH, GARRE1, GAS6, GASK1B, GATA2, GATAD1, GBP1, GBP4, GCC2, GDI2, GFOD1, GGNBP2, GIMAP1, GIMAP4, GIMAP7, GIMAP8, GINM1, GJA1, GJA4, GJA5, GLG1, GLS, GLUL, GNAI2, GNAI3, GNAQ, GNAS, GNB1, GNB2, GNB4, GNG11, GNG5, GOLGA4, GOLGB1, GOLIM4, GPBP1, GPIHBP1, GPX4, GRB10, GRN, GSN, GSTO1, GSTP1, GTF2I, GUCY1A1, GUK1, GYPC, H1-10, H1-2, H2AZ1, H2AZ2, H3-3A, H3-3B, H4C3, HADHA, HAPSTR1, HBEGF, HBP1, HDAC7, HDGF, HDGFL3, HDLBP, HEG1, HERC2, HERPUD1, HES1, HES4, HEXIM1, HEY1, HIF3A, HINT1, HIP1, HIPK2, HIPK3, HLA-A, HLA-B, HLA-C, HLA-DMA, HLA-DPA1, HLA-DPB1, HLA-DQB1, HLA-DRA, HLA-DRB1, HLA-DRB5, HLA-E, HLA-F, HMGB1, HMGB2, HMGN1, HMGN2, HMGN3, HNRNPA0, HNRNPA1, HNRNPA2B1, HNRNPA3, HNRNPAB, HNRNPC, HNRNPD, HNRNPDL, HNRNPF, HNRNPH1, HNRNPH3, HNRNPK, HNRNPM, HNRNPR, HNRNPU, HOOK3, HP1BP3, HPCAL1, HSBP1, HSD17B12, HSP90AA1, HSP90AB1, HSP90B1, HSPA1A, HSPA1B, HSPA5, HSPA8, HSPA9, HSPB1, HSPD1, HSPE1, HSPG2, HSPH1, HYAL2, ICAM1, ICAM2, ICAM4, ID1, ID2, ID3, IDI1, IER2, IER3, IER5, IER5L, IFI16, IFI27, IFI44L, IFI6, IFITM1, IFITM2, IFITM3, IFNAR1, IFNGR1, IFRD1, IGFBP3, IGFBP4, IGFBP7, IK, IL13RA1, IL32, IL33, IL4R, IL6, IL6ST, ILF2, ILF3, INSIG1, INSR, INTS6, IQGAP1, IRAK3, IRF1, IRF2BP2, ISCU, ISG15, ITGA1, ITGA5, ITGA6, ITGAV, ITGB1, ITIH5, ITM2A, ITM2B, ITPKC, ITPRID2, ITPRIP, ITSN2, IVNS1ABP, JAG1, JAG2, JAK1, JAM2, JCAD, JMJD1C, JTB, JUN, JUNB, JUND, KANSL1, KAT6A, KBTBD2, KCNJ2, KCTD10, KCTD12, KDELR1, KDELR2, KDM6B, KDR, KHDRBS1, KIDINS220, KIF5B, KLF10, KLF2, KLF3, KLF4, KLF6, KLF7, KLF9, KMT2A, KMT2C, KMT2E, KPNA4, KPNB1, KRAS, KRT10, KRTCAP2, KTN1, LAMB2, LAMP1, LAMP2, LAMTOR4, LAMTOR5, LAP3, LAPTM4A, LARP7, LARS1, LDB2, LDHA, LDLR, LEPR, LEPROT, LGALS1, LGALS3, LHFPL6, LIFR, LIMA1, LIMCH1, LIMS1, LIMS2, LMAN1, LMCD1, LMNA, LMO2, LMO4, LPAR6, LPCAT2, LPGAT1, LPP, LRG1, LRP10, LRRC32, LRRC8A, LRRFIP1, LTBP4, LTC4S, LUC7L3, LUZP1, LY6E, LYST, MACF1, MAFF, MAGED2, MALL, MAN1A1, MAP1LC3B, MAP3K11, MAP4, MAP4K4, MAPK3, MARCHF6, MARCHF7, MARCKS, MARCKSL1, MAST4, MAT2A, MBD2, MBNL1, MCAM, MCL1, MCTP1, MDM4, MECOM, MED13, MED13L, MED4, MEF2A, MEF2C, MESD, METAP2, METRNL, MGAT1, MGP, MGST2, MGST3, MIDN, MIER1, MIF, MKLN1, MKNK2, MMRN1, MMRN2, MORF4L1, MORF4L2, MPHOSPH8, MPZL2, MRFAP1, MRPL33, MRTFB, MSI2, MSN, MSRB3, MSX1, MT1E, MT1M, MT1X, MT2A, MTCH1, MTDH, MTPN, MTRF1L, MTUS1, MX1, MXD4, MYCBP2, MYCT1, MYH9, MYL12A, MYL12B, MYL6, MYLIP, MYO10, MYOF, MZT2B, N4BP2L2, NAA10, NAA38, NACA, NAMPT, NAP1L1, NASP, NCKAP1, NCOA3, NCOA7, NCOR1, NDFIP1, NDRG1, NDUFA1, NDUFA11, NDUFA12, NDUFA13, NDUFA3, NDUFB1, NDUFB10, NDUFB2, NDUFB4, NDUFB7, NDUFB8, NDUFB9, NDUFC1, NDUFC2, NDUFS5, NDUFS6, NECTIN2, NEDD8, NEDD9, NEK7, NEMF, NES, NFAT5, NFE2L1, NFE2L2, NFIA, NFIB, NFIC, NFKBIA, NFKBIZ, NHERF2, NIPBL, NKTR, NME3, NNMT, NOL7, NONO, NOP10, NOP53, NOS3, NOTCH1, NOTCH4, NPC2, NPDC1, NPM1, NPTN, NR4A1, NR4A2, NRARP, NRIP1, NRP1, NSA2, NSD3, NSRP1, NSUN6, NUAK1, NUCB1, NUCB2, NUCKS1, NUCLEOLIN, NUDC, NUDT4, NUFIP2, OAZ1, OAZ2, OCIAD1, ODF2L, OGA, OGN, OMD, OS9, OSMR, OST4, P4HB, PA2G4, PABPC1, PAFAH1B1, PAIP2, PAK2, PALMD, PAPOLA, PAPSS1, PARK7, PARP14, PCBP1, PCBP2, PCDH1, PCDH10, PCDH17, PCF11, PCM1, PCMTD1, PCNP, PCSK5, PDAP1, PDCD4, PDCD5, PDCD6IP, PDE4B, PDIA3, PDIA6, PDK4, PDLIM1, PDLIM5, PDZD2, PEA15, PEBP1, PECAM1, PELI1, PFDN1, PFDN2, PFDN5, PFN1, PGK1, PGRMC1, PGRMC2, PHACTR2, PHACTR4, PHC2, PHF3, PHIP, PI16, PICALM, PIK3C2A, PIK3C2B, PIK3R3, PIM3, PINK1, PITPNB, PJA2, PKIG, PKM, PKN2, PKP4, PLAAT3, PLAT, PLCG2, PLEC, PLK2, PLK3, PLLP, PLPP1, PLPP3, PLS3, PLSCR1, PLSCR4, PLVAP, PLXNA2, PLXND1, PMP22, PNISR, PNN, PNP, PNPLA8, PNRC1, PNRC2, PODXL, POLE4, POLR2A, POLR2L, POMP, PON2, PPA1, PPDPF, PPFIBP1, PPIA, PPIB, PPIG, PPP1CB, PPP1R10, PPP1R12A, PPP1R14A, PPP1R15A, PPP1R15B, PPP2CB, PPP2R2A, PRDX1, PRDX2, PRDX5, PRDX6, PREX1, PREX2, PRKAR1A, PRKDC, PRMT1, PRMT2, PROCR, PRP4K, PRPF38B, PRPF40A, PRRC2C, PRSS23, PRXL2A, PSAP, PSIP1, PSMA1, PSMA3, PSMA4, PSMA7, PSMB1, PSMB3, PSMB4, PSMB6, PSMB8, PSMB9, PSMC6, PSMD8, PSME1, PSME2, PTBP1, PTBP3, PTGDS, PTGES3, PTGS2, PTMA, PTMS, PTP4A2, PTPN12, PTPRA, PTPRB, PTPRG, PTPRM, PTTG1IP, PUM1, PURA, PXN, PYURF, QKI, RAB11A, RAB13, RAB14, RAB1A, RAB21, RAB27A, RAB2A, RAB5A, RAB5C, RAB7A, RABAC1, RAC1, RACK1, RAD21, RAD23A, RALB, RALBP1, RALGAPA1, RAMP2, RAMP3, RAN, RANBP2, RAP1A, RAP1B, RAPGEF1, RAPGEF2, RAPGEF5, RASGRF2, RASIP1, RB1CC1, RBBP6, RBM17, RBM25, RBM3, RBM39, RBM5, RBM8A, RBMS2, RBMS3, RBMX, RBX1, RDX, REEP5, REL, RELL1, REV3L, REXO2, RFC1, RGCC, RHEB, RHOA, RHOB, RHOC, RIF1, RILPL2, RIPOR1, RLIM, RNASE1, RND1, RND3, RNF144B, RNF145, RNF19A, RNF213, RNH1, RO60, ROBO4, ROCK1, ROCK2, ROMO1, RPGR, RPL10, RPL10A, RPL11, RPL12, RPL13, RPL13A, RPL14, RPL15, RPL17, RPL18, RPL18A, RPL19, RPL21, RPL22, RPL22L1, RPL23, RPL23A, RPL24, RPL26, RPL27, RPL27A, RPL28, RPL29, RPL3, RPL30, RPL31, RPL32, RPL34, RPL35, RPL35A, RPL36, RPL36A, RPL36AL, RPL37, RPL37A, RPL38, RPL39, RPL4, RPL41, RPL5, RPL6, RPL7, RPL7A, RPL8, RPL9, RPLP0, RPLP1, RPLP2, RPN2, RPS10, RPS11, RPS12, RPS13, RPS14, RPS15, RPS15A, RPS16, RPS17, RPS18, RPS19, RPS2, RPS20, RPS21, RPS23, RPS24, RPS25, RPS26, RPS27, RPS27A, RPS27L, RPS28, RPS29, RPS3, RPS3A, RPS4X, RPS5, RPS6, RPS6KA2, RPS6KA3, RPS7, RPS8, RPS9, RPSA, RRAS, RRBP1, RSF1, RSL24D1, RSRC2, RSRP1, RTF1, RTN4, RTRAF, RUNX1T1, RWDD1, RYBP, S100A10, S100A11, S100A13, S100A16, S100A6, S1PR1, SAP18, SAR1A, SARAF, SASH1, SAT1, SAV1, SBDS, SCAF11, SCARB2, SCML1, SCP2, SDCBP, SEC11A, SEC14L1, SEC31A, SEC61B, SEC61G, SEC62, SELE, SELENOF, SELENOH, SELENOK, SELENOM, SELENOP, SELENOS, SELENOW, SELP, SEM1, SEMA3G, SEMA6B, SENP6, SEPTIN2, SEPTIN7, SERBP1, SERF2, SERINC1, SERINC3, SERP1, SERPINB1, SERPINB6, SERPINB9, SERPINE1, SERPINE2, SERPING1, SERPINH1, SERTAD1, SET, SETBP1, SETD5, SETX, SF1, SF3B1, SF3B2, SF3B6, SFPQ, SGK1, SH3BGRL, SH3BGRL2, SH3BGRL3, SH3BP5, SH3GLB1, SHANK3, SHE, SHOC2, SHROOM1, SHROOM4, SIX3, SKI, SKIL, SKP1, SLC12A2, SLC20A1, SLC25A3, SLC25A37, SLC25A5, SLC25A6, SLC2A1, SLC2A3, SLC38A2, SLC3A2, SLC44A2, SLC6A6, SLCO2A1, SLCO4A1, SLFN11, SLFN5, SLIRP, SLK, SLTM, SMAD6, SMAD7, SMARCA2, SMARCA5, SMC3, SMG1, SMIM14, SNRK, SNRNP70, SNRPB, SNRPD2, SNRPD3, SNRPF, SNRPG, SNU13, SNX3, SNX6, SOCS2, SOCS3, SOD1, SON, SOS1, SOX17, SOX18, SOX7, SP100, SPAG9, SPARC, SPARCL1, SPCS1, SPCS2, SPCS3, SPEN, SPRY1, SPTAN1, SPTBN1, SQSTM1, SREK1, SRGN, SRI, SRP14, SRP72, SRP9, SRPX, SRRM1, SRRM2, SRSF10, SRSF11, SRSF2, SRSF3, SRSF4, SRSF5, SRSF7, SRSF9, SSB, SSBP1, SSR2, SSR4, ST13, ST6GALNAC3, STAG2, STAT3, STAU1, STC1, STMN1, STOM, STX12, SUB1, SUGT1, SULF2, SUMO2, SUN1, SWAP70, SYF2, SYNCRIP, SYNE1, SYNE2, SYNGR2, SYNJ2, SYNPO, SYPL1, TACC1, TAF15, TAF1D, TAF7, TAGLN, TAGLN2, TAMALIN, TAOK1, TAP1, TAPBP, TAX1BP1, TBC1D15, TBCA, TCEA1, TCEAL4, TCEAL9, TCF25, TCF4, TCIM, TCP1, TEK, TERF2IP, TFPI, TGFB1, TGFBR2, TGFBR3, TGM2, TGOLN2, THBD, THBS1, THOC2, THRAP3, THSD7A, TIE1, TIFA, TIMP1, TIMP2, TIMP3, TINAGL1, TJP1, TLE5, TLN1, TM4SF1, TM4SF18, TM9SF3, TMA7, TMBIM4, TMBIM6, TMCC3, TMCO1, TMED10, TMED9, TMEM100, TMEM109, TMEM123, TMEM14C, TMEM165, TMEM219, TMEM245, TMEM258, TMEM50A, TMEM59, TMEM88, TMOD3, TMSB10, TMSB4X, TMT1A, TMTC1, TNFAIP2, TNFAIP3, TNFRSF10D, TNFRSF1A, TNFRSF1B, TNFSF10, TNRC6B, TNS1, TNS2, TOB1, TOMM20, TOMM7, TOP1, TPI1, TPM1, TPM2, TPM3, TPM4, TPR, TPST2, TPT1, TRA2A, TRA2B, TRAM1, TRIB1, TRIM44, TRIM56, TRIP11, TRIP12, TRIR, TRMT112, TSC22D1, TSC22D2, TSC22D3, TSPAN14, TSPAN7, TSPO, TTC3, TUBA1A, TUBA1B, TUBA1C, TUBB, TUBB4B, TUT4, TXN, TXNIP, TYMP, U2SURP, UACA, UBA52, UBALD2, UBB, UBC, UBE2B, UBE2D2, UBE2D3, UBE2J1, UBE2S, UBL5, UBR5, UBXN1, UBXN4, UFM1, UGCG, UPF2, UPF3A, UPP1, UQCR11, UQCRB, UQCRH, UQCRQ, USP34, USP53, UTRN, VAMP2, VAMP5, VAPA, VCAM1, VCP, VDAC2, VEGFC, VGLL4, VIM, VMP1, VPS13C, VPS28, VSIR, VWF, WAC, WARS1, WASF2, WDR83OS, WNK1, WSB1, WTAP, WWTR1, XAF1, XBP1, XIAP, XRCC5, XRCC6, XRN1, XRN2, YBX1, YBX3, YES1, YME1L1, YPEL5, YTHDC1, YWHAB, YWHAE, YWHAG, YWHAH, YWHAQ, YWHAZ, YY1, ZBTB10, ZBTB16, ZBTB20, ZBTB38, ZBTB7A, ZC3H13, ZC3H15, ZC3HAV1, ZEB1, ZFAND2A, ZFAND5, ZFP36, ZFP36L1, ZFP36L2, ZNF207, ZNF503, ZNF638, ZNF706, ZNHIT1, ZRANB2

Column: si_table_5_ddac043.xlsx-Bcell-gene
Caption: AMD (n = 9) and control (n = 10) donors across each cell population (**Supplementary Material, Table S5**)  Click here for additional data file
Genes (620): ACADVL, ACTB, ACTG1, AHNAK, AKAP9, ANAPC16, ANKRD11, ANKRD12, ANKRD28, ANKRD37, AREG, ARF1, ARF4, ARGLU1, ARID5B, ARMCX3, ARPC2, ARPC3, ARRDC3, ATF3, ATF4, ATOSA, ATP5F1D, ATP5F1E, ATP5IF1, ATP5MC2, ATP5ME, ATP5MG, ATP5MK, ATP5PF, ATP6V0B, ATP6V0E1, ATP6V1G1, ATRX, B2M, B4GALT1, BACH1, BAG3, BASP1, BCAS2, BCL2, BCLAF1, BHLHE41, BIRC3, BRD2, BST2, BTF3, BTG1, BTG2, C12orf57, CACYBP, CALM1, CALM2, CALR, CANX, CCDC144A, CCDC88A, CCL3, CCL4, CCNI, CCNL1, CCR7, CD27, CD44, CD48, CD55, CD63, CD69, CD74, CD79A, CDK2AP2, CDKN1A, CDV3, CEBPB, CENPC, CFL1, CFLAR, CHCHD10, CHCHD2, CHORDC1, CIRBP, CITED2, CLIC1, CLINT1, CLK1, CLPTM1L, COBLL1, COPE, COX4I1, COX5B, COX6A1, COX6B1, COX6C, COX7A2, COX7C, COX8A, COXFA4, CPEB4, CREB3L2, CRELD2, CREM, CSDE1, CTSH, CTSS, CTSZ, CUTA, CXCR4, CYBA, CYCS, CYTIP, DAD1, DDIT3, DDIT4, DDOST, DDX17, DDX18, DDX21, DDX24, DDX3X, DDX5, DERL3, DNAAF1, DNAJA1, DNAJB1, DNAJB4, DNAJB6, DNAJB9, DNAJC1, DNAJC3, DPP7, DSTN, DUSP1, DUSP2, DUSP5, DYNLL1, EDF1, EEF1A1, EEF1B2, EEF1D, EEF2, EGR1, EHMT1, EIF1, EIF1AX, EIF2AK4, EIF2S2, EIF3A, EIF3K, EIF4A2, EIF4A3, EIF4B, EIF4G2, EIF5, EIF5A, EIF5B, ELF1, ELL2, ELOB, EMP3, ERGIC3, ERLEC1, ERN1, ERO1B, ERP29, EZR, FAM107B, FAM133B, FAU, FBXW7, FCRL5, FKBP11, FKBP2, FKBP4, FNBP1, FNDC3A, FOS, FOSB, FOXP1, FTH1, FTL, FUS, G0S2, GADD45A, GADD45B, GAPDH, GLA, GLS, GNAS, GNL3, GOLGA4, GOLGB1, GPBP1, GPX4, GRB2, GSTP1, GUK1, H1-10, H1-2, H2AC6, H2AZ1, H3-3A, H3-3B, H4C3, HDLBP, HERPUD1, HINT1, HLA-A, HLA-B, HLA-C, HLA-DPA1, HLA-DRA, HLA-DRB1, HLA-E, HM13, HMGB1, HMGB2, HMGN1, HMGN2, HNRNPA1, HNRNPA2B1, HNRNPA3, HNRNPC, HNRNPDL, HNRNPH1, HNRNPK, HNRNPU, HSP90AA1, HSP90AB1, HSP90B1, HSPA1A, HSPA1B, HSPA5, HSPA6, HSPA8, HSPB1, HSPD1, HSPE1, HSPH1, ICAM3, ID3, IDI1, IER2, IER5, IFRD1, IGLL5, IL2RG, INSIG1, IRF1, IRF4, ISCU, ISG20, ITM2B, ITM2C, JCHAIN, JMY, JSRP1, JTB, JUN, JUNB, JUND, KDELR1, KDELR2, KLF13, KLF2, KLF6, KMT2E, KRT10, KRTCAP2, KTN1, LAPTM5, LGALS1, LMAN1, LMAN2, LMNA, LRPAP1, LY9, MANF, MAP1LC3B, MARCKS, MBD2, MCL1, MDM2, MEF2C, MGP, MIF, MKNK2, MORF4L1, MRPS6, MT-ATP6, MT-CO1, MT-CO2, MT-CO3, MT-CYB, MT-ND1, MT-ND2, MT-ND3, MT-ND4, MT-ND4L, MT-ND5, MT-ND6, MT1X, MT2A, MTDH, MXD1, MYDGF, MYL6, MZB1, MZT2B, N4BP2L2, NABP1, NACA, NAMPT, NAP1L1, NDUFA1, NDUFA3, NDUFB11, NDUFB4, NFKBIA, NKTR, NOP53, NPC2, NPM1, NR4A1, NR4A2, NSA2, NSD3, NUCB2, NUCLEOLIN, NUDC, NUDT4, OAZ1, ODC1, OS9, OST4, OSTC, OTUD1, P4HB, PABPC1, PABPC4, PARK7, PCBP2, PDE4B, PDIA3, PDIA4, PDIA6, PEBP1, PELI1, PFDN5, PFN1, PHACTR1, PHPT1, PIM1, PIM2, PIM3, PLCG2, PLPP5, PNISR, PNRC1, POLR2L, POU2AF1, PPDPF, PPIA, PPIB, PPP1R10, PPP1R15A, PPP1R2, PRDM1, PRDM2, PRDX1, PRDX2, PRDX4, PRDX5, PRELID1, PRRC2C, PSAP, PSMA7, PSMB1, PSME1, PTGES3, PTMA, PTP4A2, PTPN1, RAB11FIP1, RAB30, RABAC1, RACK1, RBM25, RBM3, RBM33, RBM39, REEP5, REL, REX1BD, RGCC, RGS1, RGS2, RHOA, RHOB, RHOH, RNASET2, ROMO1, RPL10, RPL10A, RPL11, RPL12, RPL13, RPL13A, RPL14, RPL15, RPL17, RPL18, RPL18A, RPL19, RPL21, RPL22, RPL22L1, RPL23, RPL23A, RPL24, RPL26, RPL27, RPL27A, RPL28, RPL29, RPL3, RPL30, RPL31, RPL32, RPL34, RPL35, RPL35A, RPL36, RPL36A, RPL36AL, RPL37, RPL37A, RPL38, RPL39, RPL4, RPL41, RPL5, RPL6, RPL7, RPL7A, RPL8, RPL9, RPLP0, RPLP1, RPLP2, RPN2, RPS10, RPS11, RPS12, RPS13, RPS14, RPS15, RPS15A, RPS16, RPS17, RPS18, RPS19, RPS2, RPS20, RPS21, RPS23, RPS24, RPS25, RPS26, RPS27, RPS27A, RPS27L, RPS28, RPS29, RPS3, RPS3A, RPS4X, RPS5, RPS6, RPS7, RPS8, RPS9, RPSA, RRBP1, RSRC2, RSRP1, S100A4, S100A6, SAP18, SARAF, SAT1, SDF2L1, SEC11C, SEC14L1, SEC61B, SEC61G, SEC62, SEL1L, SEL1L3, SELENOK, SELENOM, SELENOS, SERBP1, SERF2, SERP1, SERPINB9, SERPINH1, SET, SFPQ, SKP1, SLAMF7, SLC25A6, SLC38A2, SLC3A2, SLC5A3, SMAP2, SMCHD1, SMDT1, SNU13, SOCS3, SOD1, SOD2, SON, SPAG4, SPCS1, SPCS2, SPCS3, SQSTM1, SRGN, SRP14, SRPRA, SRRM2, SRSF2, SRSF3, SRSF5, SRSF7, SRSF9, SSR2, SSR3, SSR4, ST13, ST6GAL1, STAP1, STK4, SUB1, SYAP1, SYNE2, TAF1D, TAGAP, TANK, TCEA1, TCF25, TCF4, TENT5C, THAP2, TIMP1, TMA7, TMBIM6, TMED10, TMED2, TMED9, TMEM208, TMEM258, TMEM59, TMSB10, TMSB4X, TNFAIP3, TNFRSF13B, TNFRSF18, TOMM7, TOP1, TP53INP1, TPD52, TPI1, TPM4, TPT1, TRA2B, TRAM1, TRIB1, TRMT112, TSC22D3, TSPYL2, TTC3, TTR, TUBA1B, TUBA4A, TUBB4B, TXN, TXNIP, TYMP, UBA52, UBALD2, UBB, UBC, UBE2B, UBE2D3, UBE2H, UBE2J1, UBE2S, UBL5, UBXN4, UFM1, UPF2, UQCR11, UQCRB, UQCRH, UQCRQ, VIM, VMP1, VOPP1, WSB1, XBP1, YBX1, YPEL5, YWHAE, YWHAZ, ZFAND2A, ZFP36, ZFP36L1, ZFP36L2, ZNF331

Column: si_table_5_ddac043.xlsx-Bcell-ensembl_id
Caption: AMD (n = 9) and control (n = 10) donors across each cell population (**Supplementary Material, Table S5**)  Click here for additional data file
Genes (608): ACADVL, ACTB, ACTG1, AHNAK, AKAP9, ANAPC16, ANKRD11, ANKRD12, ANKRD28, ANKRD37, AREG, ARF1, ARF4, ARGLU1, ARID5B, ARMCX3, ARPC2, ARPC3, ARRDC3, ATF3, ATF4, ATOSA, ATP5F1D, ATP5F1E, ATP5IF1, ATP5MC2, ATP5ME, ATP5MG, ATP5MK, ATP5PF, ATP6V0B, ATP6V0E1, ATP6V1G1, ATRX, B2M, B4GALT1, BACH1, BAG3, BASP1, BCAS2, BCL2, BCLAF1, BHLHE41, BIRC3, BRD2, BST2, BTF3, BTG1, BTG2, C12orf57, CACYBP, CALM1, CALM2, CALR, CANX, CCDC144A, CCDC88A, CCL3, CCL4, CCNI, CCNL1, CCR7, CD27, CD44, CD48, CD55, CD63, CD69, CD74, CD79A, CDK2AP2, CDKN1A, CDV3, CEBPB, CENPC, CFL1, CFLAR, CHCHD10, CHCHD2, CHORDC1, CIRBP, CITED2, CLIC1, CLINT1, CLK1, CLPTM1L, COBLL1, COPE, COX4I1, COX5B, COX6A1, COX6B1, COX6C, COX7A2, COX7C, COX8A, COXFA4, CPEB4, CREB3L2, CRELD2, CREM, CSDE1, CTSH, CTSS, CTSZ, CUTA, CXCR4, CYBA, CYCS, CYTIP, DAD1, DDIT3, DDIT4, DDOST, DDX17, DDX18, DDX21, DDX24, DDX3X, DDX5, DERL3, DNAAF1, DNAJA1, DNAJB1, DNAJB4, DNAJB6, DNAJB9, DNAJC1, DNAJC3, DPP7, DSTN, DUSP1, DUSP2, DUSP5, DYNLL1, EDF1, EEF1A1, EEF1B2, EEF1D, EEF2, EGR1, EHMT1, EIF1, EIF1AX, EIF2AK4, EIF2S2, EIF3A, EIF3K, EIF4A2, EIF4A3, EIF4B, EIF4G2, EIF5, EIF5A, EIF5B, ELF1, ELL2, ELOB, EMP3, ERGIC3, ERLEC1, ERN1, ERO1B, ERP29, EZR, FAM107B, FAM133B, FAU, FBXW7, FCRL5, FKBP11, FKBP2, FKBP4, FNBP1, FNDC3A, FOS, FOSB, FOXP1, FTH1, FTL, FUS, G0S2, GADD45A, GADD45B, GAPDH, GLA, GLS, GNAS, GNL3, GOLGA4, GOLGB1, GPBP1, GPX4, GRB2, GSTP1, GUK1, H1-10, H1-2, H2AC6, H2AZ1, H2BC8, H3-3A, H3-3B, H4C3, HDLBP, HERPUD1, HINT1, HLA-A, HLA-B, HLA-C, HLA-DPA1, HLA-DRA, HLA-DRB1, HLA-E, HM13, HMGB1, HMGB2, HMGN1, HMGN2, HNRNPA1, HNRNPA2B1, HNRNPA3, HNRNPC, HNRNPDL, HNRNPH1, HNRNPK, HNRNPU, HSP90AA1, HSP90AB1, HSP90B1, HSPA1A, HSPA1B, HSPA5, HSPA6, HSPA8, HSPB1, HSPD1, HSPE1, HSPH1, ICAM3, ID3, IDI1, IER2, IER5, IFRD1, IGLL5, IL2RG, INSIG1, IRF1, IRF4, ISCU, ISG20, ITM2B, ITM2C, JCHAIN, JMY, JSRP1, JTB, JUN, JUNB, JUND, KDELR1, KDELR2, KLF13, KLF2, KLF6, KMT2E, KRT10, KRTCAP2, KTN1, LAPTM5, LGALS1, LMAN1, LMAN2, LMNA, LRPAP1, LY9, MANF, MAP1LC3B, MARCKS, MBD2, MCL1, MDM2, MEF2C, MGP, MIF, MKNK2, MORF4L1, MRPS6, MT1X, MT2A, MTDH, MXD1, MYDGF, MYL6, MZB1, MZT2B, N4BP2L2, NABP1, NACA, NAMPT, NAP1L1, NDUFA1, NDUFA3, NDUFB11, NDUFB4, NFKBIA, NKTR, NOP53, NPC2, NPM1, NR4A1, NR4A2, NSA2, NSD3, NUCB2, NUCLEOLIN, NUDC, NUDT4, OAZ1, ODC1, OS9, OST4, OSTC, OTUD1, P4HB, PABPC1, PABPC4, PARK7, PCBP2, PDE4B, PDIA3, PDIA4, PDIA6, PEBP1, PELI1, PFDN5, PFN1, PHACTR1, PHPT1, PIM1, PIM2, PIM3, PLCG2, PLPP5, PNISR, PNRC1, POLR2L, POU2AF1, PPDPF, PPIA, PPIB, PPP1R10, PPP1R15A, PPP1R2, PRDM1, PRDM2, PRDX1, PRDX2, PRDX4, PRDX5, PRELID1, PRRC2C, PSAP, PSMA7, PSMB1, PSME1, PTGES3, PTMA, PTP4A2, PTPN1, RAB11FIP1, RAB30, RABAC1, RACK1, RBM25, RBM3, RBM33, RBM39, REEP5, REL, REX1BD, RGCC, RGS1, RGS2, RHOA, RHOB, RHOH, RNASET2, ROMO1, RPL10, RPL10A, RPL11, RPL12, RPL13, RPL13A, RPL14, RPL15, RPL17, RPL18, RPL18A, RPL19, RPL21, RPL22, RPL22L1, RPL23, RPL23A, RPL24, RPL26, RPL27, RPL27A, RPL28, RPL29, RPL3, RPL30, RPL31, RPL32, RPL34, RPL35, RPL35A, RPL36, RPL36A, RPL36AL, RPL37, RPL37A, RPL38, RPL39, RPL4, RPL41, RPL5, RPL6, RPL7, RPL7A, RPL8, RPL9, RPLP0, RPLP1, RPLP2, RPN2, RPS10, RPS11, RPS12, RPS13, RPS14, RPS15, RPS15A, RPS16, RPS17, RPS18, RPS19, RPS2, RPS20, RPS21, RPS23, RPS24, RPS25, RPS26, RPS27, RPS27A, RPS27L, RPS28, RPS29, RPS3, RPS3A, RPS4X, RPS5, RPS6, RPS7, RPS8, RPS9, RPSA, RRBP1, RSRC2, RSRP1, S100A4, S100A6, SAP18, SARAF, SAT1, SDF2L1, SEC11C, SEC14L1, SEC61B, SEC61G, SEC62, SEL1L, SEL1L3, SELENOK, SELENOM, SELENOS, SERBP1, SERF2, SERP1, SERPINB9, SERPINH1, SET, SFPQ, SKP1, SLAMF7, SLC25A6, SLC38A2, SLC3A2, SLC5A3, SMAP2, SMCHD1, SMDT1, SNU13, SOCS3, SOD1, SON, SPAG4, SPCS1, SPCS2, SPCS3, SQSTM1, SRGN, SRP14, SRPRA, SRRM2, SRSF2, SRSF3, SRSF5, SRSF7, SRSF9, SSR2, SSR3, SSR4, ST13, ST6GAL1, STAP1, STK4, SUB1, SYAP1, SYNE2, TAF1D, TAGAP, TANK, TCEA1, TCF25, TCF4, TENT5C, THAP2, TIMP1, TMA7, TMBIM6, TMED10, TMED2, TMED9, TMEM208, TMEM258, TMEM59, TMSB10, TMSB4X, TNFAIP3, TNFRSF13B, TNFRSF18, TOMM7, TOP1, TP53INP1, TPD52, TPI1, TPM4, TPT1, TRA2B, TRAM1, TRIB1, TRMT112, TSC22D3, TSPYL2, TTC3, TTR, TUBA1B, TUBA4A, TUBB4B, TXN, TXNIP, TYMP, UBA52, UBALD2, UBB, UBC, UBE2B, UBE2D3, UBE2H, UBE2J1, UBE2S, UBL5, UBXN4, UFM1, UPF2, UQCR11, UQCRB, UQCRH, UQCRQ, VIM, VMP1, VOPP1, WSB1, XBP1, YBX1, YPEL5, YWHAE, YWHAZ, ZFAND2A, ZFP36, ZFP36L1, ZFP36L2, ZNF331
